Paper: PMC9644510
Source: Rummagene, which extracts columns of genes from supplementary tables. Genes are given as human symbols even where the study used another organism, and not in the table's order.

Column: 12859_2022_Article_5015.nxml--Protein
Caption: Table **1**  Results of identifying protein biomarkersBCAR1ELAVL1NDRG1CCNELAHRp68EBP50CDKN1BCACYBPARRB1p53BRD4AKT1PRKCASMAD3HNRNPKPRKCBß-cateninSTAT3TET2BCL2CYSLT1
Genes (18): AHR, AKT1, ARRB1, BCAR1, BCL2, BRD4, CACYBP, CDKN1B, CYSLTR1, ELAVL1, HNRNPK, NDRG1, NHERF1, PRKCA, PRKCB, SMAD3, STAT3, TET2
